Gene lists read by software from the paper's tables and supplementary files (Rummagene). Names were converted to human gene symbols, whatever the organism studied; row order is not kept.

Genes (7): DKK3, DKK2, SFRP4, SFRP2, DKK4, FRZB, SFRP5
Column: biomolecules-13-01702.nxml--Unnamed_0
Caption: SFRP2, SFRP3, SFRP4, and SFRP5. These SFRPs mainly function as antagonists in similar ways (**Table 1**)  Roles of DKK and SFRP in the WNT/β-catenin signaling pathwayDKKDKK2DKK3DKK4SFRPSFRP2SFRP3SFRP4SFRP5

Paper: PMC10741662
